Source: Rummagene, which extracts columns of genes from supplementary tables. Genes are given as human symbols even where the study used another organism, and not in the table's order.

Genes (7): ACTB ADAR ANGPTL3 ASGR1 CYP3A4 PCSK9 SERPINA1
Column: 41598_2025_25280_MOESM1_ESM.docx-0-Gene

Paper: PMC12644802
